Paper: PMC12134765
Gene lists read by software from the paper's tables and supplementary files (Rummagene). Names were converted to human gene symbols, whatever the organism studied; row order is not kept.

Column: JCSM-16-e13848-s001.docx-2-Gene
Genes (9): ACTB FGFR1 FGFR2 FGFR3 FGFR4 KL MSTN MYOD1 MYOG
